Source: Rummagene, which extracts columns of genes from supplementary tables. Genes are given as human symbols even where the study used another organism, and not in the table's order.

Genes (11): KRT10 RUNX2 KRT15 KRT14 CD34 ACAN COL2A1 ADIPOQ KRT19 IBSP AAK1
Column: ijms-26-05081.nxml-Table_3-Target_Gene

Paper: PMC12155424
